Paper: PMC13616370
Gene lists read by software from the paper's tables and supplementary files (Rummagene). Names were converted to human gene symbols, whatever the organism studied; row order is not kept.

Column: ADVS-9999-e19007-s001.xlsx-Contents-Supplementary_Tables
Genes (6): CD82 CRYBG1 DENND2B MMP11 SDCBP ST7
